Paper: PMC8463551
Gene lists read by software from the paper's tables and supplementary files (Rummagene). Names were converted to human gene symbols, whatever the organism studied; row order is not kept.

Column: 41467_2021_25804_MOESM3_ESM.xlsx-Figure_S3a-Figure_S3a; 41467_2021_25804_MOESM3_ESM.xlsx-Figure_S3b-Figure_S3b
Genes (14): RIGI, FTO, CD14, ICAM1, RELB, IFI16, F2R, IFITM1, IFIT3, LAT, FLNA, GP6, NFKBIA, IFITM3

Column: 41467_2021_25804_MOESM3_ESM.xlsx-Figure_S4-Fig_S4
Genes (9): IFITM3, CD14, IFIT3, LAT, F2R, ICAM1, FTO, GP6, FLNA
